Gene lists read by software from the paper's tables and supplementary files (Rummagene). Names were converted to human gene symbols, whatever the organism studied; row order is not kept.

Genes (5): CCL2, IL10, IL18, IL6, MPO
Column: BMRI2017-6894832.nxml--Unnamed_0
Caption: IL-18, TNF-α, and MCP-1, all of which are indeed important markers of systemic inflammation (**Table 1**)  Correlation of circulating histones with various variables in lung cancer patientsrMPOIL-6IL-10IL-12p70IL-18TNF-αMCP-1

Paper: PMC5804403
